Gene lists read by software from the paper's tables and supplementary files (Rummagene). Names were converted to human gene symbols, whatever the organism studied; row order is not kept.

Genes (5): PGM3 GFPT1 GFPT2 UAP1 GNPNAT1
Column: 41419_2019_Article_2034.nxml--Gene
Caption: to quantitative RT-PCR (qRT-PCR) analysis of HBP enzyme expression levels. The mRNA expression of GFAT**1**  mRNA expression of HBP enzymes in primary breast cancer cellsGFAT1GFAT2GNPNAT1PGM3UAP1

Paper: PMC6811536
